Paper: PMC11226719
Gene lists read by software from the paper's tables and supplementary files (Rummagene). Names were converted to human gene symbols, whatever the organism studied; row order is not kept.

Column: 41433_2024_Article_3044.nxml-Table_2-Gene
Genes (8): ABCA4, CACNA2D4, EYS, IMPG1, RP1, RP1L1, RPE65, RPGR
